Gene lists read by software from the paper's tables and supplementary files (Rummagene). Names were converted to human gene symbols, whatever the organism studied; row order is not kept.

Genes (11): BRCA1, MUS81, RAD50, RAD51, RAD51B, RAD51C, RAD52, RAD54B, RAD54L, XRCC2, XRCC3
Column: 6603938a.nxml--Unnamed_0
Caption: RF, but ∼50% with GPLS, PAM and LKSVM. In contrast, the homologous recombination signature (**Table 3**)  Homologous recombination gene signatureXRCC2SHFM1RAD51CMUS81RAD51L1RAD51RAD50RAD54BRAD54LNBS1RAD52XRCC3BRCA1

Paper: PMC2360382
